Paper: PMC10886892
Source: Rummagene, which extracts columns of genes from supplementary tables. Genes are given as human symbols even where the study used another organism, and not in the table's order.

Column: biomedicines-12-00399.nxml-Table_1-Gene
Genes (6): TCF7L2, PTPN22, INS, SH2B3, PFKFB3, HLA-DQB1
